Paper: PMC6899851
Gene lists read by software from the paper's tables and supplementary files (Rummagene). Names were converted to human gene symbols, whatever the organism studied; row order is not kept.

Column: NYAS-1455-185-s004.docx-0-Gene; NYAS-1455-185-s005.docx-0-IL-1β
Caption: treatment did not obviously affect the levels of cytokine expression of IFN‐γ–stimulated monocytes (Tables **S3**)  Table S3. Relative change in expression levels of IL‐1β, IL‐6, IL‐10, IL‐12p35, IL‐12p40, IL‐18, CCL3, CXCL8, and TNF‐α in the IL‐12p70–positive monocyte group treated with IFN‐γ and 1 µM, 100 nM, 10 nM, 3 nM, or 1 nM galanin, compared with control treatment. The control treatment (no galanin) was set as 100%  Click here for additional data file
Genes (5): CCL3 CXCL8 IL10 IL18 IL6

Column: NYAS-1455-185-s002.docx-0-Gene
Caption: 72 °C for 10 s with specific primers for the genes of interest (Table **S1**)  Table S1. Forward and reverse primers used in qRT‐PCR  Click here for additional data file
Genes (6): CCL3 CXCL8 IL10 IL18 IL6 RPL27
